Paper: PMC9351231
Gene lists read by software from the paper's tables and supplementary files (Rummagene). Names were converted to human gene symbols, whatever the organism studied; row order is not kept.

Column: 13071_2022_5380_MOESM4_ESM.xlsx-Sheet1-Unnamed_4
Caption: A total of 16,2**4**  Additional file 4: Table S3. Co-localization between the differentially expressed lncRNA transcripts and their predicted differentially expressed cis target genes
Genes (68): ADAM19 ANK2 ANTXRL AZIN2 BCAR3 C2CD3 C2orf92 CACNA2D2 CCDC152 CCDC85A CD244 CDC42SE2 CHAMP1 COX6A2 CRISP2 CXCL8 DEPP1 DPEP1 EXOC5 FAM133B GABPB2 GNS GPR55 HECTD4 IFIT1 IRX5 KCNJ6 KIF13A KMT2E LUZP1 MAB21L2 MAMDC2 MAPK1IP1L NKAIN3 NPR3 NR6A1 NUDT3 NUP210L NYAP1 OMD OR6K2 PLA2G7 PLK1 PRDM10 PYROXD1 RBKS RBM11 REEP6 RORC RPL28 RTP2 RTP4 SLC16A7 SLC17A6 SLC25A46 STK26 SVBP SYT1 TCF7L2 THEM5 TMEM203 TMEM232 TNIP3 TRPM3 TTC5 VSIR WIPF1 ZNF423

Column: 13071_2022_5380_MOESM4_ESM.xlsx-Sheet1-Unnamed_10
Caption: A total of 16,2**4**  Additional file 4: Table S3. Co-localization between the differentially expressed lncRNA transcripts and their predicted differentially expressed cis target genes
Genes (115): AHSP ANK2 ANTXRL AP5M1 AQP8 ARID1B ASPN AZIN2 B3GNT2 BCAR3 BEND7 CACNA2D2 CCDC85A CD48 CD79A CDC42SE1 CDH23 CDK6 CELF3 CHD7 CIRBP CLCA4 COLEC10 COX5B CPEB4 CRISP2 CYP39A1 DCLK2 DUOX2 DYRK1A EMCN ERMAP FAM133B FAR2 FNDC9 FRMD7 FSTL4 GPR55 GTF2H5 GYPA H1-5 IFIT1 IFIT2 IRX5 KIAA1143 KIF13A LRRC8C LTBP3 LUZP1 MAB21L2 MAMDC2 MAPK1IP1L MCTS1 MMP1 MOGAT3 MRPL33 NAV3 NDUFA12 NKAIN3 NOP53 NUP210L NYAP1 OLFML2A OMD PCMT1 PHYH PNOC PPBP PPP1R3A PRKX PRLR PROM1 PTPN14 QRFPR RHAG RORC RPL11 RPL13 RPS10 RPS27 RSPO4 RTP2 RTP4 SEC61B SELENOP SLC16A7 SLC17A6 SLCO1A2 SPTA1 STK26 SUB1 SYT1 TANC2 TCF7L2 TFR2 TK1 TMEM203 TMEM232 TMEM45B TMEM72 TNFRSF11A TOMM7 TRIM10 TRPM1 TRPM3 TTC5 UBE2S UCP3 UQCR10 VAV3 VSTM1 WIF1 WIPF1 XPO7 ZNF541
